Paper: PMC6458987 (part 2 of 2)
Gene lists read by software from the paper's tables and supplementary files (Rummagene). Names were converted to human gene symbols, whatever the organism studied; row order is not kept.

Column: mmc6.xlsx-Gemin5_vs_GFP_combined-Alternative_Gene_Name; mmc6.xlsx-Gemin5_no_virus_vs_GFP_no_virus-Alternative_Gene_Name; mmc6.xlsx-Gemin5_virus_vs_GFP_virus-Alternative_Gene_Name; mmc6.xlsx-Gemin5_virus_vs_Gemin5_no_virus-Alternative_Gene_Name
Genes (5): PRSS57 RTCB RTRAF SH2D3A SH2D3C

Column: mmc6.xlsx-Gemin5_vs_GFP_combined-Significant_Interactor
Genes (269): ABCD3 ABCE1 ABT1 ACIN1 ACLY ACTR2 AHCY ALDH1B1 AP1M1 AP3D1 ARCN1 ARHGEF2 ARL1 ARPC1A ASNS ATIC ATP1A1 ATP2A2 ATP5F1C BCLAF1 CAD CAND1 CAPN2 CCT5 CCT7 CDK12 CDK4 CHD4 CLTC COPA COPB1 CPSF1 CTPS1 CTTN DARS1 DARS2 DDX27 DDX56 DDX6 DHX15 DHX36 DIAPH1 DLD DNAJA1 DYNC1H1 EBNA1BP2 EEF1E1 EEF1G EFTUD2 EIF2S1 EIF2S2 EIF3A EIF3B EIF3D EIF3F EIF3I EPRS1 EVPL FARSB FASN FBL G3BP2 GANAB GART GBE1 GDI1 GDI2 GEMIN5 GFPT1 GMPS GNB1 GPATCH4 GRWD1 GTPBP4 H1-0 H1-2 HACD3 HACL2 HADHA HDAC1 HK1 HK2 HNRNPC HNRNPU HSD17B12 HSP90AA1 HSP90AB1 HSPA1B HSPA4 HSPA9 HUWE1 IARS1 ILF2 IRS4 KHDRBS1 KPNA6 LARS1 LBR LDHA LDHB LMAN1 LRRC40 LTA4H LYAR MCM2 MCM4 MCM5 MCM6 MCM7 MCMBP MRPL15 MRPL20 MRPL3 MRPL44 MRPL57 MRPS17 MRPS18B MRPS22 MRPS30 MRPS31 MRPS34 MRPS7 MRTO4 MSH6 MTHFD1 MTREX MYBBP1A MYO6 NCAPH NOP14 NOP16 NPM1 NPM3 NUP155 P4HA1 PCBP2 PCNA PFAS PFKL PFKM PHF6 PKN2 PNN POLE POP1 POR PREP PRKCSH PRKDC PRMT5 PRPF19 PRPF8 PSMC1 PSMC4 PSMD2 PSMD3 PTCD3 PWP1 PYGL RAD50 RALY RAN RARS1 RCN2 RNH1 RNPEP RPL10 RPL10A RPL13 RPL13A RPL15 RPL18 RPL18A RPL19 RPL21 RPL22 RPL23 RPL23A RPL26 RPL27 RPL27A RPL29 RPL3 RPL31 RPL32 RPL34 RPL35 RPL35A RPL36 RPL36AL RPL37A RPL4 RPL5 RPL6 RPL7 RPL7A RPL8 RPN1 RPN2 RPS11 RPS13 RPS14 RPS16 RPS17 RPS18 RPS2 RPS23 RPS24 RPS25 RPS27 RPS3 RPS4X RPS8 RPS9 RRP1 RRP12 RRP1B RTCB SDAD1 SEC23B SEC24C SF3B1 SF3B3 SKIC2 SKIC8 SLC25A1 SLC25A13 SLC25A3 SLC25A4 SLC25A5 SLC25A6 SMC1A SMC2 SMC3 SMN1 SND1 SNRNP200 SRM SRPRB SRRM1 SRRM2 SRSF10 SRSF6 SRSF7 STT3A STT3B TARS1 TCP1 TECR TFG THRAP3 TLE3 TM9SF2 TMEM33 TRAP1 TRIP13 TUBA1C TUBB TUBB2B TUBB6 TUBB8 UBA2 UBTF VARS1 WDR1 WDR5 WDR77 XPNPEP2 XRCC5

Column: mmc6.xlsx-Gemin5_no_virus_vs_GFP_no_virus-Significant_Interactor
Genes (44): ABT1 ACADM AP1G1 AP3S1 ATP5MF COPG2 CUL4B DCTN1 DDX27 DNMT1 DPM1 EIF2B1 ELMOD2 ERLIN2 FIP1L1 GALNT2 GEMIN5 H1-0 HACL2 HSD17B12 HSPA5 IPO9 KHDRBS1 LAMP1 MRPL20 MYO1B NOL9 NOP16 NRDC NUP107 PKN1 POLE PPP6R3 PRP4K PSIP1 RNPS1 SEC13 SPTLC1 SRRM1 THOC2 TKT TMEM33 WDR5 WDR6

Column: mmc6.xlsx-Gemin5_virus_vs_GFP_virus-Significant_Interactor
Genes (10): AP1M1 COPB1 GEMIN5 HK1 HSPA1B LLPH MRPL15 PRKCSH SLC25A6 XPNPEP2

Column: mmc6.xlsx-Gemin5_virus_vs_Gemin5_no_virus-Significant_Interactor
Genes (44): A2ML1 BLMH CALML5 CCDC137 COX7A2 DDX54 DSG1 DSP DSTN G3BP1 HNRNPAB JUP KIF3A KPLCE KPRP KRT2 LUC7L2 LUC7L3 MAML2 MND1 MSH3 NIFK PKP1 POLR1G PRPF38B PSMB3 PUM3 PUSL1 RBX1 RRP8 RRS1 SAMM50 SAP30BP SERPINB12 SF3B6 SH2D3A SH2D3C SNIP1 TXN WARS1 WDR3 YWHAG ZC3H18 ZNF346

Column: mmc7.xlsx-Inducible_cell_lines-Gene
Caption: Primers for cloning, see **Table S6**  Table S6. Plasmids and Primers, Related to STAR MethodsDetails of plasmids and primers used in this study
Genes (27): ALDOA CSTF2 DDX1 DDX56 DKC1 ENO1 GEMIN5 HNRNPA1 HNRNPC HSP90AB1 MOV10 NGDN NONO PA2G4 PPIA RPS10 RPS27 RTCB SRPK1 TRIM25 TRIM56 TSLIG3A TUFM UPF1 VARS1 WDR1 XRCC6

Column: mmc7.xlsx-RT-PCR_primers-Target
Caption: Primers for cloning, see **Table S6**  Table S6. Plasmids and Primers, Related to STAR MethodsDetails of plasmids and primers used in this study
Genes (19): BEX3 CXCL12 DDX31 E2F6 ELAPOR1 ENO1 FOS GAPDH H1-4 IFIT2 IQCN MECP2 NEB PRX SCNN1D TEX14 TRIM66 TULP2 ZBTB43

Column: mmc4.xlsx-SINV_4hpi-_mock_Semi-quant-Unnamed_0; mmc4.xlsx-SINV_4hpi-_mock_Semi-quant-Unnamed_1
Caption: host RBP levels, including 129 RBPs with altered RNA-binding activity (Figures 3A–3C and S3A–S3C; **Table S3**)  Table S3. Total Proteome Analysis of SINV-Infected HEK293 Cells, Related to Figure 3Quantitative and semiquantitative analyses of the cRIC inputs (total proteome)
Genes (92): ABRACL ACSF2 ACSL4 ALKBH5 APPL1 ARL6IP5 ASH2L ATAD2 ATP6AP2 ATPAF1 BAZ2A C8orf33 CDC34 CHAF1A COMMD6 CWC27 DBR1 DDRGK1 ERC1 EXOSC10 EXOSC4 FAM91A1 GABARAPL2 GCLM GINS1 GNA11 GOLM1 HAUS6 HEBP1 HGH1 HIP1R HSBP1 INCENP IRF3 KIF2C L3HYPDH LARP4B LARP7 LEO1 LIMA1 LMCD1 LRRC57 LSR MIX23 MPHOSPH6 MRPL10 MRPL33 MRPS12 MTDH NCAPH2 NELFA NELFCD NIT2 NOP53 NUP43 NUP58 PAWR PCM1 PKP2 PLCG1 PLXNB2 PPFIA1 PPP1R11 PTGR1 QDPR RABGGTB RMDN3 SCD SERPINB2 SF3B4 SIN3A SLC25A6 SLC39A14 SNTB2 SNX4 SPCS2 SPCS3 SQSTM1 SRPK2 SSU72 STAT3 SWAP70 TBC1D15 TRAPPC4 TRIP4 TSFM UBE2T YRDC ZC3H11A ZC3H13 ZNF512 ZNRD2

Column: mmc4.xlsx-SINV_18hpi-mock_Semi-quant-Unnamed_0
Genes (96): AAAS ACYP1 AKAP8 AMOT ANKLE2 APOB ARL8B ASF1B ATAD2 ATG4B ATPAF1 BROX C8orf33 CAAP1 CBL CCDC134 CENPH CEP170 CHCHD2 CLPTM1L COMMD8 CRELD2 CTDP1 CTSC CUL1 ECD EML2 ENPP1 ERI1 GINS1 GNA11 GOLGB1 GOLM1 GSTZ1 H1-3 HIP1R IRF3 ITGA6 KIF2C L3HYPDH LAMC1 LIMA1 LIMD2 LSM12 MPHOSPH6 MRPL9 MRPS18A MSTO1 MTDH MYEF2 NAPRT NCBP3 NDUFAF3 NECAP2 NUDCD2 NUDCD3 NUP58 OCLN PANK4 PCM1 PCYOX1L PEF1 PEX5 PKD1 PKP2 PLS1 POLR2A POLR2G PPP1R11 PTGFRN PTGR1 RABGGTA RFX1 RMDN3 SETD3 SLAIN2 SLC29A1 SNTB2 SRPK2 STRN3 SVIP SWAP70 SZRD1 TCEAL4 THG1L TRUB1 TTN UBE2H UTP15 VIRMA VPS25 VPS50 YARS2 YRDC ZC3H11A ZC3H13

Column: mmc4.xlsx-SINV_18hpi-mock_Semi-quant-Unnamed_1
Genes (99): AAAS ACYP1 AKAP8 AMOT ANKLE2 APOB ARL8B ASF1B ATAD2 ATG4B ATPAF1 BROX C8orf33 CAAP1 CBL CCDC134 CENPH CEP170 CHCHD2 CLPTM1L COMMD8 CRELD2 CTDP1 CTSC CUL1 ECD EML2 ENPP1 ERI1 GINS1 GNA11 GOLGB1 GOLM1 GSTZ1 H1-3 HIP1R IRF3 ITGA6 KIF2C L3HYPDH LAMC1 LIMA1 LIMD2 LSM12 MPHOSPH6 MRPL9 MRPS18A MSTO1 MTDH MYEF2 NAPRT NCBP3 NDUFAF3 NECAP2 NUDCD2 NUDCD3 NUP58 OCLN PANK4 PCM1 PCYOX1L PEF1 PEX5 PKD1 PKP2 PLS1 POLR2A POLR2G PPP1R11 PRSS57 PTGFRN PTGR1 RABGGTA RFX1 RMDN3 SETD3 SH2D3A SH2D3C SLAIN2 SLC29A1 SNTB2 SRPK2 STRN3 SVIP SWAP70 SZRD1 TCEAL4 THG1L TRUB1 TTN UBE2H UTP15 VIRMA VPS25 VPS50 YARS2 YRDC ZC3H11A ZC3H13

Column: mmc3.xlsx-18_hpi_RNA-IC_vs_Ribo-int-ENSGid
Caption: translation deserves further consideration. Importantly, 88 altered RBPs associate with ribosomes in mouse cells (**Table S2**)  Table S2. Ribo-interactome and RNA Helicases in SINV-Infected Cells, Related to Figure 2The complement of altered RBPs was compared to the census of ribosome-interacting proteins identified in (Simsek et al., 2017). The second worksheet shows the cellular helicases identified by cRNA, indicating their RNA-binding behavior
Genes (223): ALDOA ANKRD17 APOBEC3F ATP5F1A ATP5F1B ATXN2L BMS1 BRIX1 BYSL CNOT1 CSDE1 DDX1 DDX17 DDX18 DDX21 DDX24 DDX27 DDX31 DDX3X DDX5 DDX50 DHX15 DHX30 DHX57 DHX9 DIMT1 DKC1 EBNA1BP2 EEF1A1 EEF1G EEF2 EIF3A EIF3D EIF4A1 EIF4B EMG1 FBL FLNA FMR1 FTSJ3 FUS FXR1 G3BP1 GAPDH GAR1 GEMIN5 GNL3 GNL3L H1-10 H1-4 H1-5 HNRNPA3 HNRNPC HNRNPD HNRNPF HNRNPH1 HNRNPK HNRNPU HNRNPUL1 HSP90AA1 HSP90AB1 HSPA5 IGF2BP1 IGF2BP3 ILF2 ILF3 IPO4 KPNA2 KRR1 LARP7 LBR LDHA LTN1 LYAR MAK16 MKI67 MOV10 MRPS27 MSH6 MTREX MYBBP1A MYEF2 NACA NAT10 NOC3L NONO NOP16 NOP2 NOP53 NOP56 NOP58 NPM1 NSUN2 NUFIP2 PA2G4 PCBP1 PCBP2 PDCD11 PES1 PFKP PKM POLR2A POLR2B PPIA PRDX1 PRRC2C PSMC2 PSMD3 PSPC1 PTBP1 PUF60 RACK1 RBM14 RBM28 RBM34 RBM39 REXO4 RPF1 RPF2 RPL10 RPL10A RPL11 RPL12 RPL13 RPL13A RPL14 RPL15 RPL17 RPL18 RPL18A RPL19 RPL21 RPL22 RPL22L1 RPL23 RPL23A RPL24 RPL27 RPL27A RPL28 RPL29 RPL3 RPL30 RPL31 RPL32 RPL34 RPL35 RPL36 RPL38 RPL39 RPL4 RPL5 RPL6 RPL7 RPL7A RPL8 RPL9 RPLP0 RPS10 RPS11 RPS12 RPS13 RPS14 RPS15 RPS15A RPS16 RPS17 RPS19 RPS2 RPS20 RPS23 RPS24 RPS25 RPS26 RPS27 RPS27A RPS28 RPS3 RPS3A RPS4X RPS5 RPS6 RPS7 RPS8 RPS9 RPSA RRP12 RRP15 RRP1B RRS1 RSL1D1 RTCB SERBP1 SF3B1 SF3B2 SFPQ SLC25A5 SNRNP70 SNRPD2 SNRPE SRSF1 SRSF3 SRSF5 SSB STAU1 SURF6 TOP2A TRMT1L TSLIG3A TSLIG3B TSR1 TUBB4B U2AF1 U2AF2 UPF1 UTP20 VCP XPO1 YBX1 YBX3 YTHDF1 YTHDF3 ZCCHC3

Column: mmc3.xlsx-18_hpi_RNA-IC_vs_Ribo-int-symbol
Genes (225): ALDOA ANKRD17 APOBEC3F ATP5F1A ATP5F1B ATXN2L BMS1 BRIX1 BYSL CNOT1 CSDE1 DDX1 DDX17 DDX18 DDX21 DDX24 DDX27 DDX31 DDX3X DDX5 DDX50 DHX15 DHX30 DHX57 DHX9 DIMT1 DKC1 EBNA1BP2 EEF1A1 EEF1G EEF2 EIF3A EIF3D EIF4A1 EIF4B EMG1 FBL FLNA FMR1 FTSJ3 FUS FXR1 G3BP1 GAPDH GAR1 GEMIN5 GNL3 GNL3L H1-10 H1-4 H1-5 HNRNPA3 HNRNPC HNRNPD HNRNPF HNRNPH1 HNRNPK HNRNPU HNRNPUL1 HSP90AA1 HSP90AB1 HSPA5 IGF2BP1 IGF2BP3 ILF2 ILF3 IPO4 KPNA2 KRR1 LARP7 LBR LDHA LTN1 LYAR MAK16 MKI67 MOV10 MRPS27 MSH6 MTREX MYBBP1A MYEF2 NACA NAT10 NOC3L NONO NOP16 NOP2 NOP53 NOP56 NOP58 NPM1 NSUN2 NUFIP2 PA2G4 PCBP1 PCBP2 PDCD11 PES1 PFKP PKM POLR2A POLR2B PPIA PRDX1 PRRC2C PSMC2 PSMD3 PSPC1 PTBP1 PUF60 RACK1 RBM14 RBM28 RBM34 RBM39 REXO4 RPF1 RPF2 RPL10 RPL10A RPL11 RPL12 RPL13 RPL13A RPL14 RPL15 RPL17 RPL18 RPL18A RPL19 RPL21 RPL22 RPL22L1 RPL23 RPL23A RPL24 RPL27 RPL27A RPL28 RPL29 RPL3 RPL30 RPL31 RPL32 RPL34 RPL35 RPL36 RPL38 RPL39 RPL4 RPL5 RPL6 RPL7 RPL7A RPL8 RPL9 RPLP0 RPS10 RPS11 RPS12 RPS13 RPS14 RPS15 RPS15A RPS16 RPS17 RPS18 RPS19 RPS2 RPS20 RPS23 RPS24 RPS25 RPS26 RPS27 RPS27A RPS28 RPS3 RPS3A RPS4X RPS5 RPS6 RPS7 RPS8 RPS9 RPSA RRP12 RRP15 RRP1B RRS1 RSL1D1 RTCB SERBP1 SF3B1 SF3B2 SFPQ SLC25A5 SNRNP70 SNRPD2 SNRPE SRSF1 SRSF3 SRSF5 SSB STAU1 SURF6 TOP2A TRMT1L TSLIG3A TSLIG3B TSR1 TUBB TUBB4B U2AF1 U2AF2 UPF1 UTP20 VCP XPO1 YBX1 YBX3 YTHDF1 YTHDF3 ZCCHC3

Column: mmc3.xlsx-Helicases_in_SINV_infection-QUANTITATIVE_18_hpi
Genes (26): DDX1 DDX10 DDX17 DDX18 DDX21 DDX24 DDX27 DDX31 DDX39B DDX3X DDX5 DDX50 DDX54 DDX55 DDX56 DDX6 DHX15 DHX29 DHX30 DHX36 DHX57 DHX8 DHX9 EIF4A1 MOV10 UPF1

Column: mmc3.xlsx-Helicases_in_SINV_infection-Unnamed_1
Genes (27): DDX1 DDX10 DDX17 DDX18 DDX21 DDX24 DDX27 DDX31 DDX39B DDX3X DDX5 DDX50 DDX52 DDX54 DDX55 DDX56 DDX6 DHX15 DHX29 DHX30 DHX36 DHX57 DHX8 DHX9 EIF4A1 MOV10 UPF1
